Paper: PMC12401812
Gene lists read by software from the paper's tables and supplementary files (Rummagene). Names were converted to human gene symbols, whatever the organism studied; row order is not kept.

Column: IMM-176-179.nxml-TABLE_1-Marker
Genes (7): CD163 CD68 FOLR2 MRC1 MSR1 NOS2 STAB1

Column: IMM-176-179.nxml-TABLE_2-Marker
Genes (30): APOC1 APOC2 APOE ARG1 CHI3L1 CLEC5A CTSB CXCL10 CXCL9 FBP1 FN1 FTL GPNMB GPR183 IL1RN IL4I1 LAPTM5 LGALS3 LIPA MARCO MMP9 MT1G NLRP3 OLR1 RNASE1 S100A11 S100P TNF TREM2 VEGFA

Column: IMM-176-179.nxml-TABLE_3-Marker
Genes (25): APOE ARG1 CCR2 CD163 CD36 CD9 CHIT1 CTSB CTSD FABP4 FABP5 GPNMB IGF1 IL1B LGALS3 LGMN LPL LYVE1 MRC1 PF4 PLA2G7 SPHK1 SYNGR1 TNFSF12 TREM2
